Source: Rummagene, which extracts columns of genes from supplementary tables. Genes are given as human symbols even where the study used another organism, and not in the table's order.

Genes (6): ACTN4, EXT1, GSN, MMP19, RCN2, THSD7A
Column: animals-15-03049.nxml-Table_1-GeneName

Paper: PMC12562201
